Paper: PMC11936919 (part 2 of 4)
Gene lists read by software from the paper's tables and supplementary files (Rummagene). Names were converted to human gene symbols, whatever the organism studied; row order is not kept.

Column: Table3.xlsx-CAF-gene
Genes (2216): METAP2, RNF213, LMCD1, ARLN, RNPS1, SESN3, HERPUD1, ABHD12, SAYSD1, TMED2, HAGH, UBXN2A, RASD1, CCNL2, CCDC102B, PELI1, MAP7D1, PMAIP1, SMNDC1, TIMMDC1, FAM50A, SUMO1, ILF2, CPNE1, CEBPB, NEK7, RAD21, UQCR10, PPCS, CXCL3, NTM, HNMT, NCBP2, SYPL1, REEP3, SNW1, RAP1B, BPGM, NR4A1, ARHGAP17, GOLM1, DARS1, MEDAG, EMC9, FAR1, HTRA3, SCP2, ANKLE2, RHEB, ASPH, RWDD1, DTD1, VEZT, VPS26C, SSR2, NDFIP2, SURF4, ATP6V1A, DCTN6, DDR2, PHYH, YIPF6, PDLIM7, HLA-C, DCXR, EFNB1, UNC5B, MTLN, RAB18, TRIO, COPZ1, DNAJB4, DCUN1D1, ATP6AP2, RBMX, PCGF3, SLC29A1, DOCK10, ZFX, NFYB, PSMB10, TMX1, ARPC5, MPC2, TUBA1C, NET1, RAB23, GLIPR2, TPP2, RIPOR1, ADAM12, AK2, FAM20A, GLYR1, NDUFA5, MMAB, DYNC2I2, SLC2A4RG, MRPS26, UCHL3, NME2, GET3, TOP1, ADAM9, MYOF, APPL1, MTDH, PARVA, PHLDA2, PAPSS2, ATF4, TWIST2, MYL12B, NDUFA8, CDV3, RSPO3, FAM114A1, PCSK7, CISD2, JMJD8, CDC42SE2, STAM2, NDUFA10, CTSH, CD276, DTWD1, LYPLA1, SLC25A4, WDR1, LSM7, SOD2, DCTN2, ATP6V1B2, IGFBP2, MPC1, ADD3, SHLD2, CCDC80, TRIP10, SRSF3, TRIM22, STX4, ATP5MJ, NRP2, ZNF106, SPCS1, COMMD4, PRR13, RNF168, IGF2, SVBP, MTHFD1, TPR, PLPP5, ASPN, SELENOP, LHFPL6, KPNA4, NDUFV3, CPQ, OSER1, TXNL4A, PXN, RBM43, NUPR1, G3BP1, ZBED11, DGCR6L, GALNT2, COL12A1, RPL34, MAP1LC3A, BLVRB, PTGR1, VPS26A, TOLLIP, PEF1, SPRYD7, PPP2CA, SNF8, ITPRID2, CCT4, PNKP, RRP15, LSM5, COPS2, ERG28, ANKRD17, APTX, MRPS15, HECTD1, PDGFD, JUND, ELAC2, CNIH4, MTCH1, ACAA2, SPEN, ARMC10, RAB4A, AIG1, NFIC, PTP4A2, NSUN2, ANXA11, RSRC1, UBE2E2, RBM3, DNAJA2, UBA2, COX7B, CTSA, ATPAF1, PDLIM2, PHACTR2, GADD45A, IVNS1ABP, MYL9, PIAS1, PSMA1, VCAN, PSMA3, SMOC2, ACP5, ARL6IP1, USP14, WAC, TXN, CMC1, ADIPOR1, HNRNPUL1, MAGED1, IFIT2, TSC22D1, POLR2K, SPTSSA, RESF1, ASAP1, DDAH2, FKBP7, GOLGA4, NTPCR, FAS, UBE2K, LUC7L, ADAM10, CYP20A1, COL15A1, RGS3, CXCL2, SAP18, LSM8, ALG13, CDKN1B, LAMTOR2, GEM, EEF1B2, BMPR2, LIPA, SETD5, JCHAIN, PPP1CA, ENG, ISG20, RFC1, RUNX1, APOO, GJA1, PQBP1, PMP22, COMMD8, LAMB2, EEA1, CAPRIN1, CALM3, SEC61G, TRAPPC4, EIF2B4, EIF2B5, PRKAG1, RSRP1, DERL2, GRB2, FKBP11, SLC39A6, RARG, COMMD3, UGDH, HYAL2, ERLEC1, LARP7, LUZP1, MAX, CCT7, COX7A1, TUG1, MMP24OS, UTP11, SERPINB6, CWF19L2, TSR2, DMAC2L, SUCLG2, IL32, MLF2, GALNT1, MAP2K1, BTG2, NDUFB2, AHI1, GPAT4, ANXA2, RBMS1, MAN1A2, PMVK, SNX19, RBM22, ATP6V0B, RPS19, GDF15, CCDC12, TSPAN6, DYNLRB1, HLA-DRB1, TMEM109, APOD, DDX54, OAZ2, LPIN2, FOS, WBP4, STT3A, CIRBP, PPP5C, ALG8, RAB7A, C8orf33, RASSF1, MYNN, TMEM176B, TMEM176A, CTSK, RAD50, ANKRD11, MLF1, TCEAL9, DNAJB11, PCNP, NTHL1, GNAI3, TP53, MFGE8, VOPP1, IBTK, TSPAN5, CCDC8, CCNL1, RBM23, CHD3, IFT20, SAT1, PRPF8, SPG21, CHN1, PHC2, FBXO22, AHNAK2, AIP, CCDC107, RPL26L1, UBA3, ATG4B, ADAMTS5, PTS, THOC7, PIN4, CA12, MRPS18B, WDR73, RUVBL2, SEC63, ATP1A1, UBE2G1, CCDC167, ANP32A, SULF2, CDC42BPA, RARS1, ATP6V1D, GFPT1, CCNI, PTPRG, SH3BGRL, FAP, RBPMS, AP1S1, DPCD, CTNNAL1, ZNF622, GCSH, AFAP1, BCL2L12, PBDC1, NAPA, NDN, HNRNPL, TOR1A, KIDINS220, RPL7L1, TYMP, STEAP1, ATXN7L3B, PDGFRB, DDT, PRDX6, SEC62, NDUFA12, TINAGL1, NDUFA6, OPTN, ATP5F1C, ERO1A, PPID, SLC7A11, PPIE, C1QBP, ATP6AP1, CDC42EP2, PTGDS, POLR1D, PPP4R2, POLR2J, SERPING1, DTYMK, AP1S2, TCEA2, BNIP3, COL4A1, FBLN2, CBX3, CD36, IFT43, SRI, GALE, RNASE4, GASK1B, TMEM98, FAM229B, AASDHPPT, GAS7, VSIR, ORMDL2, IL13RA1, GAS6, PPIC, DYNC1I2, MRPL28, SFRP1, CCPG1, MAPRE2, NT5E, PDE6D, ACTR3, PSMG4, EDNRA, PSMC1, LONP2, DYNLT3, HPF1, IGFBP4, ZFYVE21, SSR3, NDUFA1, PPIG, PSMB9, ELN, DIMT1, SLC25A26, EOLA2, ANKRD10, GABPB1, SNX3, RAB1A, PYURF, UACA, TNFRSF12A, CDK5RAP3, KLF3, ADM, CCDC88A, MRPL50, HIPK3, CARS1, CD68, PPP3CA, PSME3, TMEM205, HMGN3, PIGF, RND3, GNG12, STK24, MGST2, FOXS1, TMED9, ACOT13, SH3BP5, DCTN3, SLIRP, HMGA1, COL14A1, SLC16A3, PLXND1, MACF1, RNF126, STOM, PREB, HSPA1B, HSPB6, SERPINH1, WBP1L, MAT2B, CNOT8, CHMP5, HS2ST1, BIRC3, ZNF706, CUL2, IGFBP7, PARP6, CD81, LYRM2, ATP6V1G1, TRIM28, FOXO3, ZNF639, ETFRF1, SCAND1, CDK2AP2, ERAP2, TRAPPC3, SKIC8, PPP1R11, BRK1, MCFD2, PLEKHH2, FOSL2, EXOSC9, CALM2, DNAJC15, SQOR, TPRA1, ATF6, SMIM7, RPL21, VDAC3, ZPR1, GTF2H5, BAD, YBX3, AGPAT2, ERC1, GBP4, SMIM10, ENAH, MT2A, TXNRD1, MT1E, API5, DNAJC3, BAG2, TRIP11, CRYZL1, NR2F2, HEXIM1, CRELD2, RCHY1, EWSR1, SCOC, AHSA1, HYOU1, PCBD1, ATP6V1F, CREG1, FARP1, IGF1, C14orf119, SYAP1, SUDS3, CFDP1, BTG3, VPS13D, NANS, VMA12, BZW1, HNRNPLL, EIF2A, COX6C, AP3S1, FKBP3, CISD1, DNAJC8, ARHGEF1, CEBPD, TMEM120A, MX1, DMAC1, NFKBIA, PLEKHA3, TCF4, DNAJC2, TNFAIP3, SRSF4, DZIP3, GGNBP2, PLEKHH3, PPA2, TXNDC12, TUBB, GBP2, KRT10, BCL7B, CNOT12, CAPZA2, POLR2D, HTRA2, DUSP23, RAD51C, ELOF1, ESF1, IFT52, PWP1, INTS10, ZCCHC17, GSTM3, CAP1, PPP1R14B, ARHGAP35, PLEKHA2, CCND1, LTBP1, SNX6, CCNH, HSPH1, FBLN1, MRPL33, PBX1, CCDC86, NCKAP1, DCN, ZNF394, BIN1, GUCY1A1, UBE2L6, CDH11, ITGB1BP1, SEC22B, DCTD, AOPEP, ITM2C, HMG20B, DEPP1, ROMO1, HSPA5, VAPA, CTSZ, GPN3, MTX1, PSMD7, UBE2G2, LACTB, MYH11, NONO, MRPL34, CFAP298, NRP1, CEP290, PAPPA, THRAP3, ARL14EP, SGCE, FNTA, TBC1D23, CCDC50, SRM, FAH, GOPC, OSTC, SUMO3, ETFA, WDR13, TBC1D1, MAP1LC3B, USP8, HES1, BFAR, CDS2, SNAPC3, JMJD6, HSD17B4, GNAS, MRPS18C, ANAPC5, ATP1B1, FBN1, RERE, IL4R, TAF9, PSMB3, MRPL4, ECI2, SRRM1, BRD7, ZFP36L2, ALKBH2, BCL2L1, CUX1, NSMCE1, CAMK2N1, JTB, GNPTG, CPXM1, ATRAID, NOP56, RPL27A, SLC5A3, ETS1, ECE1, RHOC, TMED5, PPM1A, IL15RA, NDUFC1, CIAO2B, SP110, C6orf89, GSN, UBE2D3, PLTP, SRSF6, IER3IP1, AK1, TM9SF2, PUF60, NARS1, JKAMP, ZNF326, HSD17B10, SLC30A5, DCBLD2, ARRDC1, C11orf96, PPT1, BABAM2, TMOD3, SUCLA2, PLPP1, MAP4K5, TBK1, LSP1, ARL13B, STX5, GPSM3, BOLA3, DDX50, DAB2, SMAD2, RTF2, NCBP2AS2, ACSL4, COX6B1, SCAMP1, PTTG1IP, ANTXR2, ZC3H13, L3HYPDH, CNN3, NID1, HLA-B, NUP42, UQCR11, KNOP1, RAB34, ARHGAP10, CACUL1, SELENOH, SEPTIN8, FTSJ1, LRRC47, RPL31, ECM2, MPHOSPH10, PRPF4, TSPAN4, SMTN, LOXL1, DPY30, FNDC3A, EBNA1BP2, NUB1, SSU72, MRPS33, ATP5MC1, CBY1, ANAPC16, GPBP1, POR, ARL6IP5, TMX2, MOB1A, VBP1, PRELP, CDK17, CITED2, NUDC, DELE1, HAT1, MOB4, PTGES, CXCL1, LAPTM4B, GUSB, SMARCB1, SEC11C, TMEM208, RPS8, TNC, EVA1B, GPX3, SRSF2, HADHB, NDUFB6, CCDC85B, ARHGDIA, COL8A1, SMC3, ATAD1, CD99, COA1, UBXN7, TMEM230, EIF5A, CRK, MSN, IST1, OGFOD1, UBE2R2, TUBB2A, DKK3, PGD, EMP2, REST, ADAMTS2, VPS37A, HSPA1A, STK3, ENPP2, ZKSCAN1, PHF20L1, TPGS1, TSPAN3, ZNF618, ARHGEF17, GADD45GIP1, TMEM45A, IP6K2, HIBADH, SELENOK, COX7A2L, ITGB3BP, SLC3A2, CYBA, DCLK1, MRPL36, MSMO1, SAE1, PRCC, ACBD3, HSBP1, ETHE1, NFIA, ZMIZ1, SLC25A5, TIMM8B, PIN1, MAP1S, FGF5, GNB1, MRPL32, PLGRKT, ATP5IF1, ITGAV, PCF11, UTRN, RFK, NAGA, POLE4, DLST, IFI27L2, COL18A1, YAP1, NAE1, PSMD4, CD164, BOD1L1, STAT2, PTPMT1, CBX6, SDF2, C11orf58, LIMA1, PICALM, SBDS, ANXA4, C12orf75, SAR1B, KCNMA1, IDH3A, ARSJ, RACK1, ODC1, TCEAL4, JAK1, ISLR, DPT, SDHAF3, NADK, NQO1, DNAJC10, NMD3, IDH1, SLC7A5, BRIX1, USP34, DENND5A, CASP3, SEMA5A, MXRA5, RGS5, NBR1, HSPD1, PLAU, C3, SVIL, CD34, RPL36A, SLC35A3, TMEM165, SERTAD1, EIF5B, R3HCC1, EIF4B, MDH1, H1-0, ST3GAL4, NDUFAF8, CD63, HSCB, GTF2I, USE1, CCDC90B, TTC3, EIF3A, RELA, USP47, UQCC2, ATL1, DSE, CMAS, SCNM1, MRFAP1, NSA2, METTL9, ELF1, PIP4P1, PSMD9, TCTN3, SPSB3, AGRN, DST, EIF4E2, PLAAT3, TWSG1, AAGAB, TMEM39B, TNFRSF14, ZFP36, KTN1, CLPTM1, ANP32E, MRPL42, CRIP1, TMX3, TFPI2, CSGALNACT2, NUCB1, TSLIG3A, C1GALT1C1, LTBP3, RBX1, SNRPB2, ECH1, BEX4, STX16, CTBP2, TSNAX, FDPS, LTAP1, TGS1, NUP153, GOLPH3, P4HA1, EMC2, IFI6, STK17A, ZC3HAV1, ABI1, TMEM9, WDR18, B3GNT2, CMPK1, TMEM119, RPL13, C1orf198, GPC1, PLXNB2, IMPA1, FDFT1, DNAJC1, ATP5MC3, WBP2, CSPG4, LRRC17, GPCPD1, TNS3, TOMM40, DDX39A, ASAH1, VASP, PPP1R15A, ROCK2, TMSB10, SERF2, SNCG, HNRNPH1, DNAJB14, DCUN1D5, ZDHHC6, ALG5, ARF6, HNRNPF, BAX, PRPSAP1, FEZ1, MSANTD3, C6orf62, ROBO1, RPS20, ILF3, CHPF2, METTL21A, ARL5A, LENG8, PTPRA, CARD19, ATF6B, MAP1B, GYG1, FMOD, ASS1, ZFAND6, GLG1, CLSTN1, ERGIC3, PIAS2, TOR1AIP2, ABL2, H3-3B, CTNNBIP1, STK4, OST4, CYB5R3, PYCR1, RAB3GAP1, CEP89, GLRX5, IPO7, GOT1, NT5DC2, PTTG1, LIMS1, TUSC1, PIGK, CNPY2, MYLIP, ZFAND5, PTPA, UQCRFS1, SLC35B3, PDIA5, ARL16, NAXE, ATG3, DHRS4L2, CKAP4, AATF, RPUSD3, COPE, RUNX1T1, UNC50, RARRES2, CLPX, KIAA1217, LAGE3, TDG, DUSP11, EMP1, COX16, SGCB, RRBP1, APOC1, THBS3, UXT, ALAS1, CSDE1, HPRT1, MTHFD2, DNTTIP2, AP1M1, FBXL5, SLC39A7, VPS4B, FUNDC2, IMP3, PSME3IP1, CEP63, PAIP2, AFG3L2, ZBTB20, BCAS2, EXOSC8, THYN1, ARHGAP29, RNMT, NFKBIZ, HSPA8, NIPSNAP2, CMTM6, UCHL5, MSRB2, SQSTM1, P3H1, RAB5C, SNRPG, SMG7, WASF2, RABEPK, CFH, BNIP3L, URI1, CNRIP1, UGCG, PDGFA, KLF4, TRAP1, RIN2, AKR1B1, IMMP2L, TMEM214, PDCD4, SLC35A4, ADPRS, PFN2, TXNIP, ISYNA1, RPL13A, S100A8, BUD31, RIC8A, HSPA6, ZC3H7A, GPN1, IK, BTF3L4, ARL4C, PTP4A3, CTBS, H1-10, NDUFA3, LRPAP1, C8orf82, PSMB6, CSK, TPBG, CALU, MTMR2, TAP1, RAB28, ATP5F1B, ARPC5L, JAM2, TMEM147, NEXN, TANK, ASF1A, CYFIP1, ADD1, NT5DC1, ZNF800, MAP2K2, NCSTN, TGOLN2, NDUFAF4, PCMTD1, SLC39A13, IDH2, PKIG, SPARCL1, COPS8, VAMP2, TAGLN, TVP23B, ATP1B3, RTN4, PFDN6, MRPL27, MRPL3, GNL1, SEC61A1, NEMF, NREP, AXL, STX2, GNG11, TCEAL7, PHF14, SSR1, NOP10, S100A10, NR4A3, VKORC1, KRTCAP2, MRPL24, FNIP1, FLNA, ERRFI1, COMMD2, KPNA2, NDUFV1, LUC7L2, OLFML2B, RBBP4, MAP1A, MPLKIP, MED4, CCNC, PRADC1, CXCL12, NDUFB3, FKBP1A, NEIL2, PPP2CB, CRIM1, EVL, A2M, NMI, TLE5, CLMP, SDAD1, SURF1, CNBP, C5orf15, HTRA1, BICD1, SLC40A1, CAPG, EDF1, RHOT1, FOXN3, DAAM1, APH1A, TAF6, EIF2B1, SHARPIN, PEX16, PALLD, PRKAR1A, TARS1, ARHGEF9, ARMC8, IFT25, COL6A3, MAP3K13, ARL5B, COMMD7, ERI3, ARL1, SCFD1, ZNF146, LSM1, GOLGA7, ATP6V0D1, DDX18, NR2F6, GSTM4, RPLP0, NOB1, CREBZF, ESD, SPCS3, NUDT4, MRPS14, CCDC124, PPP2R3C, ORMDL1, PIGP, LEPROTL1, DCPS, CFAP97, SDHC, CCM2, NPM1, ACTN1, TMEM50A, HOMER3, PARP14, BUB3, PDLIM5, PCGF1, BCS1L, MRPS21, NDUFAF3, ATP10D, NOPCHAP1, SLC39A1, BLOC1S1, TCEAL1, DHX9, S100A13, LAMTOR5, ABCC5, CDK16, EFEMP1, COA3, MED29, TMEM167A, SNAP23, FMO2, PRKAR2A, SRSF5, COX20, GHITM, C18orf32, RAI14, NUDT3, ITGA2, CCDC25, ARL4D, UBXN1, TIMM17A, KLHDC2, ATP6V0C, PLEKHF1, TMEM43, MKLN1, EPAS1, CWC22, RPS12, UBE3A, CCN1, SOX4, AIMP1, DDX21, SNX7, CFAP68, WASHC3, MMP14, MYO1C, STX10, RBM28, ITM2A, MSC, POLR2G, CCDC6, RARS2, SPTAN1, CAPZA1, NBDY, TMEM218, NIPSNAP3A, ARHGAP12, COXFA4L2, ACTB, SFN, BDH2, RPAP2, RC3H2, EVI5, MBIP, NAA20, CSNK1E, SIRT2, USO1, EID1, GLO1, MYO1B, GLRX, TRIP6, PAFAH1B1, ABTB1, NR4A2, COL6A1, CAMTA1, ATF3, ZCCHC10, HGF, NUDCD2, MAZ, POLDIP3, IGFBP6, FYRD1, ZNF503, AAAS, RITA1, TFE3, ZMYM2, HMGB2, DERA, MMP16, KRT18, TCF7L2, DCX, RALB, PCMT1, IFNGR2, RARRES1, SULF1, SNRNP40, DUT, TM4SF1, DNPH1, KRR1, FUCA2, INTS6, MRPS31, BLOC1S4, HLA-E, EZR, RSL1D1, MFAP4, IER5, LSM10, TAC1, SHOC2, MALSU1, ACYP2, TMEM134, ETFB, TENT5A, PRRC1, KPNA3, GUCY1B1, ABHD11, MT1X, PMPCB, ATP5MF, GOLGA2, TPP1, CD24, TIPRL, ASCC2, SOCS1, MAGEH1, MPV17, YBX1, HSPE1, CDKN2A, PRELID3B, TIAL1, MRPL57, PDPN, GGPS1, UTP6, MEA1, COPG1, MITD1, LRP10, TPM1, HMOX1, PLAAT4, SRRM2, NFU1, LAMTOR3, MRPL13, PFDN4, FAM234A, DUSP6, NSD1, TRAF7, DDX3X, RABL6, FABP5, CGGBP1, HP1BP3, WDR5, NDUFS6, UBXN4, RALGAPA1, PLIN2, GART, CHURC1, RPS4X, KLF9, KLK1, MOB2, LLPH, GOLT1B, PLCE1, MYO1E, EXOSC3, RGMA, F2R, MAF1, NRDC, PLP2, CELF2, NUDT16, GALNT11, PFKL, GPM6B, AKR1A1, OSR1, CFD, LIMD2, IFNGR1, INIP, KRCC1, RB1CC1, CREB5, TM2D2, SNRPE, KAT5, USP1, TMEM259, SAP30BP, HNRNPA3, NPTN, TFPT, TP53I3, SRSF9, ANKH, CCN2, CDC42BPB, UBE2S, ISCU, SDHB, EMILIN1, NDUFS7, MRPL18, UROS, FAM3C, SPTLC2, TALDO1, NPDC1, COPS7B, WDR26, EMC6, MORN2, RAB14, EIF4EBP1, CDC50A, SLC43A3, PLPP3, PTK2, ACP1, CTSL, EIF6, PYCARD, HRAS, MPRIP, ANAPC15, FHL2, EIF2S2, IDH3B, B4GALT1, SETX, PNRC1, TSPYL2, CNOT9, TOB1, RANBP1, NAP1L4, LAP3, COL16A1, DPH1, EIF3G, RPL23, GPNMB, GDE1, NUCB2, SLC30A7, LAMTOR1, SERPINE2, RHOT2, VIM, COPRS, PCNX4, NIPA2, RABEP1, UBE2D1, DNAJA3, MTIF3, PELO, VMA22, SLC20A1, SMIM14, HOXB2, TPST1, JAG1, BBX, TIMP2, TEAD1, SH3PXD2B, SHKBP1, COPS6, PDK4, HACL2, SPATS2L, PSMA4, DLK1, EFEMP2, HNRNPM, ADAR, ATP5MG, MMP19, HILPDA, EPS8, CYBC1, TCIRG1, ZFPL1, LGALS3, TMEM126B, STIP1, PLD3, CS, DGUOK, NECTIN2, CDC42SE1, NEDD8, SCAMP3, TMEM47, SKIC3, TM2D1, SMC5, PRDX3, LBH, RPL7, CDC123, SYNGR2, TRAM1, NIP7, CAPN7, GPX7, PLS3, NDUFS2, PDPK1, RAB5IF, HNRNPU, NIBAN1, ALDH7A1, YWHAH, GAPDH, TMEM14A, CREM, HNRNPAB, SMYD3, CCL4, RIF1, FAM162A, RPL11, SUPT20H, C1orf122, PABPC4, NMT1, SMAGP, MICALL2, QTRT1, PIGH, TRIAP1, DAZAP1, GBP1, ZFHX4, NUDCD3, SZRD1, ZMPSTE24, CDK7, NGRN, MRPL19, ANGPTL4, TRUB2, NR2F1, PLIN3, CTDSP2, RNF11, DPP7, FMO1, EVA1A, TPI1, ERGIC2, HLA-F, MAN1A1, EEF1A1, DIAPH1, PACSIN2, KGD4, CCT8, C1orf54, POLR2F, TTC1, RBMS2, RPN2, TRAPPC2L, MRPL22, TIMM22, TARDBP, SCARA5, NFKBIL1, SLC35B4, STRA6, CWC27, PDIA6, PRDX4, MMP2, PLOD2, UVRAG, LDOC1, MPHOSPH8, PSMC6, CTDSP1, BCLAF1, ACTR10, AGPS, CLTC, YIPF3, ARID5B, ATP5PB, CDK5, CRLS1, GALNT16, DNAJB6, SUB1, VTI1B, MAFB, VPS51, FBXW2, TMEM242, HAUS1, RARA, PCDH18, FAM111A, GTF3C6, SEC23A, TRA2A, UBE2V2, ZEB2, PTRH1, PDGFRA, PCID2, DCAF11, TBCB, ARHGAP1, COL5A1, TUSC3, NPC2, ARPC3, TMEM183A, MAFF, BRI3, HMGA2, SLC2A3, RRP7A, XBP1, SLC25A43, ITFG1, TXNDC9, RSBN1L, SLX9, DUSP1, SLC31A2, HINT2, FGFR1, GTF3A, NDUFB1, CSRP2, FBXW5, NDUFAB1, BCAT1, UFM1, PNKD, TRA2B, DENND2B, UTP18, PANK2, VMP1, ENC1, BASP1, ZBTB44, PARP3, FAM133B, UQCRHL, IRF1, RPL7A, SAMHD1, RAB2A, BANF1, COPS9, EIF3I, WSB1, MORF4L2, TCP1, INPP4B, NSRP1, PRDX2, OGT, ARL4A, KLF2, AKIRIN1, CAPN6, MARK3, SNRK, SELENOW, CERT1, TMEM256, CMC2, NBEAL1, EHD2, PRPF38A, RAP1A, FRMD6, RPL24, PDS5B, TBX3, NSFL1C, PSMC5, ELOC, ZMAT3, ABCF1, SLBP, PRMT1, CDC26, C1orf52, SAR1A, WASHC4, BMP1, CDC42, PSME4, MMP11, MRPS10, KLF10, ARPP19, GPC3, CUL1, TDP2, UBTD1, ARL3, VEGFD, MRPS16, RAB11A, U2AF1, PIP4P2, ISOC1, ASPSCR1, WIPI1, PPP1R12B, PSENEN, COTL1, NFKBIB, LGMN, ABHD17A, CYB5A, EIF3M, OGN, VPS29, TRIM38, EXOC1, STYXL1, PHYHD1, ST13, HDAC5, MIDN, ITSN1, PLOD3, ZC3H15, DDX41, PDCD10, RTL8A, BCCIP, RNASET2, CDK6, NEU1, TMTC3, PPP3CC, RC3H1, VCL, PSMD1, MVP, CYP1B1, CLN5, MZT2A, TOPORS, ARHGEF7, NOL7, CCDC174, FSCN1, CDKN1A, SNX2, TM9SF1, PAIP1, HMGCS1, SDC1, GLIPR1, BTBD1, KMT2C, CD82, TRIM44, RHOB, CHORDC1, S100A6, SMPDL3A, NID2, M6PR, PSMA2, SYNCRIP, UBB, KDM6B, PPP1R12A, PLAUR, MIA3, PHF5A, SFT2D1, FOXP1, ALDH9A1, ITGAE, LAMP2, TMCO1, NRSN2, ADRM1, MAPRE1, SSPN, STRADB, WWTR1, SMIM26, GSTM5, THBS1, CSTF3, CCAR1, ARID4B, SPRY1, EMC4, RSU1, BOD1, CASP7, HBEGF, KEAP1, UQCC5, SRA1, SDC2, GSTK1, SNRPD1, PFN1, NDEL1, GPR176, CRABP2, RALA, ARHGDIB, BAG3, SPART, CUTA, SOCS5, CAV2, TGFB1I1, PHAX, APMAP, SNX1, PLBD1, HLA-A, E2F6, PRNP, NUP107, DHX30, MGMT, ARID5A, QDPR, SUGT1, RBP5, MYO6, YPEL5, KLF6, TTC19, CHMP4B, MED15, PTOV1, USP11, NRBP1, IMPDH2, PLXNA1, TPGS2, NINJ1, DCAF13, EMC7, PDZD11, ARFRP1, SLAIN2, COLGALT1, SRSF1, EMC10, SLMAP, RPL22L1, TNFAIP8, ST6GALNAC6, PTEN, GMPPA, PABPN1, RERGL, ZMAT5, MIS18BP1, IQGAP1, SRSF11, RFC2, RTN3, NDUFB8, TSC22D4, ADAMTS1, FARSA, RHOJ, NDUFV2, MRPL55, TKT, TMED10, CPSF6, HCLS1, PCNA, ACTR2, WDR12, MGP, STAT6, UQCC3, LEPROT, COX17, RIMKLB, RABGAP1, SEPTIN11, NDUFAF2, S100A16, MCMBP, BCAP29, JUNB, SERPINE1, MAPK1, DHRS12, P3H3, PSMB5, PCNX1, MYLK, PHF11, HIKESHI, PRRC2C, EIF3J, TFDP2, TAX1BP3, IL10RB, TMEM219, PGRMC1, MRPL51, FGF7, MDK, UGP2, TUBB6, SRSF8, TGFB1, EGR1, NFE2L2, PDCD6, YIF1B, POLR3K, RBM39, ANXA6, TSG101, EFR3A, KDELR1, SNRPA1, HEXB, LMAN2, EIF2AK4, TNFSF10, SYDE1, LARP1, FKBP2, PSMD12, NAGK, PNISR, ICAM1, CYTH2, PDLIM4, SNRNP25, BRWD1, A1BG, MMUT, ARL6IP6, OAT, GSPT1, SRGN, CRTC3, LMBRD1, CRBN, ILK, MGAT2, SMARCE1, LAMC1, PRELID1, FRZB, NTAN1, SKIL, SWAP70, THBS2, SULT1C4, ERP44, OSTF1, PTMA, PSMC4, PPHLN1, ADAMTS12, CYCS, SRP9, C15orf61, SNAPIN, BCAR1, BUD23, SNRPD3, HDLBP, CTSO, COP1, EIF2B3, SNRPB, INAFM1, MED21, EIF1B, LSM3, CRABP1, GABARAP, GNPAT, ARC, STUB1, ACTN4, BAZ1B, NME4, SRPX, NAT9, PFKM, DBI, SLC25A36, C12orf76, TMEM204, TMEM50B, TPRKB, THOC3, CCT3, PPIB, PSMB8, SIL1, DCAF6, SF1, GNAQ, SLC12A2, RRAD, MACROH2A1, TFPI, SUMF1, RPS17, RPL9, RPL35A, LDB2, EGFLAM, CTTN, CHCHD10, CAVIN3, CZIB, B2M, ZC3H11A, SERTAD3, ZC3H12A, SSB, APRT, GPX4, PRKRA, PFDN2, NAALADL2, PTGES2, FBLN5, DDX1, NAP1L1, VPS25, ARPC1A, GCLM, SELENOS, INTS14, TNFAIP6, UBE2B, CHP1, ECHDC1, GRINA, MAGOHB, MRPS34, ELOVL1, SOCS3, REPIN1

Column: Table3.xlsx-CD8-gene
Genes (74): CD37, CD8A, MTDH, IRF2, LAMTOR1, SYTL3, HCST, CD7, HSF1, NUSAP1, RRM2, TYMS, BUB3, TUBA1B, LTB, IRF2BP2, CORO1A, ALOX5AP, CRIP2, GZMH, CDC20, LYZ, TUBB, TPX2, MUCL1, H4C3, RPL8, CTSW, TM4SF1, GNLY, PRF1, PTTG1, CCL3, CCL5, VDAC3, LAG3, JUNB, CCL4L2, LOC102723407, HLA-B, FTH1, MS4A1, SLC2A3, HAVCR2, SMC4, SYNGR2, H2AZ1, UBE2C, CD79A, TNFRSF4, CD24, TOP2A, XPO4, SHARPIN, KRT86, ATP6V0E2, STMN1, MT2A, ABCD4, NKG7, CCNA2, CD63, H2AZ2, ITM2C, FOS, CCL4, CYCS, IFITM3, MKI67, HMGB2, KRT7, CENPF, GZMB, HMGN2

Column: Table3.xlsx-CD4-Unnamed_0
Genes (746): RPL14, TANK, GNA15, MFNG, RPS3, NUDT1, LCP1, ACTG1, CMTM3, YY1, IL2RB, WARS1, TRABD2A, IFT25, CCDC124, CYTH4, IFI6, CHTF8, CORO1A, TOX, SLMAP, TBCA, TXN2, ITFG1, CTSC, CD7, PGAM1, TATDN1, CHCHD2, EPSTI1, MRPL11, MVP, TBCD, IFITM1, PRKCH, ENO1, FUT8, EVL, STMN3, PPIB, HERPUD1, RPS27, HDLBP, IFI27L2, PCED1B, SNX10, RPS15A, ITM2C, SHARPIN, ERG28, ACTN1, DDA1, ARFGAP3, ARHGAP30, NDUFB4, SELENOT, KLRD1, SH2D2A, JMJD6, FIBP, PYCARD, PTBP3, UTRN, CXCL13, ISCU, PRELID1, ATP5F1D, LEF1, MAP2K3, IFI35, CIAO1, RAB1B, APLP2, DGUOK, RPLP0, ADGRE5, CD63, TRAFD1, EIF4EBP1, COX7B, PPWD1, SHFL, LDHB, CSK, RPS3A, TMUB1, CHST12, BECN1, APOBEC3H, IFNG, PLAAT4, RHOF, BACH1, HLA-DRB5, PLAAT3, OAS1, TXNL1, LYRM2, PIK3R1, ZAP70, ORMDL2, TMEM256, PRDX3, PRPSAP1, RPS13, TBCB, XCL2, XAF1, G6PD, GNB2, RABAC1, HELZ2, RAC2, RPS2, SERPINB9, TESPA1, GNG2, EIF4B, LAMTOR1, DCAF16, DDX60, CD82, CHMP2A, ISG20, GZMA, BAK1, MAL, SURF1, RPL30, EIF4G2, CCL3, TMOD3, ITGAE, CBLB, RPS21, NHERF1, LMNB1, CXCR3, LGALS9, EEF1B2, RASSF5, PHYKPL, SERBP1, NDUFS6, PTGER4, CAPN2, BST2, PDCD1, NUCKS1, CAPZB, DBI, SASH3, GLIPR2, PTPN6, ITGB1BP1, SEPTIN7, ATP5MK, TBC1D10C, DRAP1, AP3S1, FAAH2, POLR2L, CPNE7, EIF1, VMA21, SLA2, MT2A, DNAJC17, RBPJ, CD27, RPS17, DUSP4, LAMTOR5, ATP8A1, MRPS12, RPL31, CLEC2D, SUB1, COX17, RAB24, COMT, LSM2, IFIT1, HERC1, IFITM2, UBE2E3, HLA-DRB1, HLA-DQB1, ZBP1, APOBEC3G, ENY2, ISG15, RPL38, HCST, HNRNPC, RAB27A, GCHFR, PSMB8, TRMT112, MTDH, LAT, SP100, UBE2D3, ITPR2, HLA-DQA1, ATP6V1F, GNLY, GYG1, PDCD6, MRPS16, PSMB10, PYHIN1, TLN1, SIRPG, RGS2, GGPS1, MYH9, LY6E, GBP1, CD40LG, INSIG1, CALM3, JPT1, PTMS, CALR, MRPL32, THADA, RPS5, HOPX, BTG3, RBCK1, IRF2, TNFSF10, RAD23A, PTPN4, JAKMIP1, SIT1, ARHGAP18, CISD3, SRSF2, YIF1A, WDR1, VDAC3, SSNA1, RPL9, MGAT1, DNAJC1, RBMS1, DYNLRB1, FOXN2, CLEC2B, TSHZ2, NMI, RPL12, ZCRB1, PRKACB, RPL18A, CHCHD5, CMPK2, PHF5A, RPS6, DCUN1D5, TYMP, TPM3, TIMM17B, PASK, ELOVL1, EEF1D, ROCK1, PMAIP1, LGALS3, NOP56, CD69, PSMD3, RPL6, CAPG, CKLF, FLNA, UBE2N, ST13, GZMB, IRAK4, YWHAH, GZMM, AHCTF1, SURF4, H4C3, HLA-C, OAS2, RPLP2, SERPINB1, DUSP2, SDF2L1, HLA-DPB1, IL16, CLTB, BHLHE40, CD52, HSPA1A, MT1F, TESC, XCL1, HERC5, RGS19, RPS23, SNRPG, LMNA, CCL4L2, XRN1, CLIC3, AKIRIN2, ACTR3, CTSW, PSMC2, ARPC2, JAML, NT5DC1, PHF11, TMUB2, KCNA3, EPRS1, CC2D1A, HLA-DMA, AOAH, CD8B, SEPTIN1, RPS27A, UBE2I, EID1, RPL19, CD3D, ZYX, PSMA4, SLF1, RSAD2, FABP5, GAPDH, PAFAH1B3, UBL5, SLC7A6, RPL5, SLC75A1, RPS14, ATP5F1E, TUBGCP2, TXN, COTL1, CD164, SKAP1, PTPRCAP, RPL35, HLA-A, GSTP1, HACD4, AP2S1, RORA, CLSTN1, ITGA6, SLC66A3, DENR, LCP2, APOBEC3C, VASP, TNFRSF1B, HAVCR2, COX6B1, SP140, RHOA, TRAPPC1, ARHGDIA, MSN, MAP4K1, S100A4, CD8A, CARHSP1, COX8A, WDFY1, MT1E, ADRM1, LAP3, PLEKHF2, IKZF3, IFI16, KLRB1, MYL6, SARAF, ATP5PF, RPL18, ADA, SAMD9L, CRTAM, NOP53, TPST2, TAPBP, PIK3IP1, EIF3E, MRPS6, JUNB, PDIA6, CYSLTR1, HM13, PRF1, STOM, IFITM3, PRDX2, SH3BGRL3, SPN, MRPL40, TXNDC9, EEF2, RPL10, FXYD5, TXNIP, CSNK1A1, ZFP36, SHISA5, CDIP1, RASAL3, DEF6, KDM5A, LSM6, IFI27, SUMO2, ZNF706, CTSD, LCMT1, LSM8, RPS18, MED27, LCK, TOR1A, PPP1R12A, PARP10, DUSP23, MRPL13, S1PR1, ALOX5AP, DR1, VTI1B, MOB1A, ABI3, IDH2, SRSF6, SCP2, RPL39, TAP1, FTL, RPL13, TMEM140, CHD4, HLA-DRA, LAGE3, GPR65, CD99, UBXN4, RPL29, RLF, CLPP, ATP5F1C, MIEN1, CD37, CDK2AP2, TMSB10, NUCB2, PFKFB3, CD2, SAMD9, UBA52, CD38, S100A6, NPM1, TSPO, RAB14, RNF181, NR4A2, FNBP1, ZC3H12A, PSMB1, ANAPC11, PARK7, ZNF683, IFI44, LPXN, PNKP, CASP4, SEC63, PABPC1, CCDC69, RPL21, MPHOSPH10, POLR3GL, STARD3NL, CKS2, IL7R, RRP1B, PSMD8, UBE2L3, PLSCR1, RPS28, MYO1F, CALCOCO2, GNG5, MRPS18C, BAG6, PSTPIP1, CRLF3, PSMB9, PSMD7, NDUFS7, SEC61B, LAG3, RPS8, BANF1, CCL4, TMEM63A, LYPLA1, NRBF2, EWSR1, LSP1, LDHA, SH3BP1, NISCH, SAMD3, SLFN5, RPS7, RPL11, IRF7, LGALS1, ZNF672, PLEKHJ1, RPS12, LRRC41, ARPC3, NDUFS3, PSMA7, RPL24, TMEM50A, CD3G, RPL36, OASL, IQGAP1, FAM32A, CFL1, WDR83OS, CLIC1, UBE2L6, TMEM179B, LTB, ATP6V0E2, TPT1, SUMO3, THEMIS, GNPTAB, DENND6A, CASP1, UBE2K, ZNHIT1, PSME2, GBP4, RIC8A, HSPA1B, ANXA5, GGA1, GZMK, NUDT4, REEP5, ACTN4, ANP32E, CD28, FTH1, NT5C3A, PARP9, ARHGAP9, DAXX, LTA, GBP2, ARPC5L, PTTG1, CXCR6, DENND2D, NACA, NKG7, ACTB, PPP1CA, SPATS2L, MANF, ID2, RPL22, SRI, PRPF6, VPS28, CYBA, GABARAPL1, SLC25A39, ITGB7, OAS3, ZDHHC24, YIF1B, UQCRQ, CAP1, ARRB2, ZFP36L2, POMP, MYO1G, TPGS1, IMP3, DCTN1, TMC6, COMMD8, PHLDA1, TNFRSF18, MFSD11, ACP5, RPL32, EIF6, EIF2AK2, MX1, VAMP8, MRPL41, NAA38, CCL5, MDH2, RPL8, GBP5, HLA-DPA1, PTPN22, TRIM22, CLTA, LYST, FOXP1, RPL34, SELENOM, BET1L, RPS25, MYL12A, SRSF9, NICOL1, RPL10A, GZMH, PSMA5, APIP, COA3, COX5A, CNTRL, HBS1L, TPM4, GPAA1, RPL41, IL6R, RALY, CARD16, ZEB2, HSF1, ATP5MC3, JOSD2, NAMPT, DOK2, GPR183, KXD1, LASP1, RCAN3, ANXA2, C1D, TAF9, TSPYL2, SLC25A5, CCR7, CD74, TIGIT, BTG1, AGTRAP, GLRX, CBX3, ARPC5, AGPAT2, EEF1A1, HSH2D, TRIM69, MAD2L2, TRNAU1AP, PPM1G, PPP1R18, RPL3, IL2RG, PSMC1, PTPN7, SYNGR2, NCOR2, REST, MAP3K8, HLA-B, BCL2, C12orf75, CST7, GADD45GIP1, DENND1B, MATK, PIM3, NDFIP1, IFI44L, HMGN2, CRELD2, RPL7, METTL8, PAXX, RNF167, CYRIB, KLRG1, TWF2, RUNX3, RACK1, TMSB4X, RHOB, FYN, DCTN3, PREX1, FDX1, RPL4, RPL37, GTF3C6, CTSA, LPIN1, RPL7A, RPS9, USP18, OTUB1, UCP2, WAPL, SLC7A5, EEF1G, SRRT, GUK1, IFIT3, SNX2, FKBP1A, CCDC85B, RPS4X, MYD88, CMC2, SLC25A11, RPL35A, PFN1, TXNDC17, NOP10, JTB, SC5D

Column: Table3.xlsx-CD4-gene
Genes (743): CISD3, PPM1G, RPL6, SLFN5, REST, GUK1, GBP1, TIGIT, FAM32A, MAP4K1, TXNDC17, JUNB, RPS3A, TATDN1, DOK2, ZFP36L2, RPL7A, PLEKHF2, LTA, MED27, MT1F, PREX1, LGALS1, PHF11, S1PR1, AP3S1, JAML, TRAPPC1, HLA-DRB1, CYBA, GSTP1, XAF1, NISCH, TANK, JTB, STMN3, DUSP2, VASP, RLF, HDLBP, PAXX, COMMD8, PRDX3, TPM4, PRELID1, OAS3, RPS7, RPL34, PSMD8, TXNL1, CXCR3, MGAT1, FXYD5, RPS12, CCDC85B, PLSCR1, GAPDH, LSM6, ATP5MC3, MYH9, EIF3E, IMP3, IFI44L, RAB24, RPLP2, NAA38, RHOB, NOP56, SERPINB9, ISG15, SLC25A39, TNFSF10, OASL, RPS5, HSPA1A, APOBEC3C, GBP2, PSMB10, MFNG, HMGN2, CYRIB, TMEM63A, PSMA7, LAT, SH3BGRL3, SSNA1, CD7, ATP6V0E2, RPL5, TESPA1, SERBP1, ZNF672, ARHGAP30, TMSB10, SEC61B, TRMT112, SNX2, ACTB, DR1, TRNAU1AP, PASK, CD37, IRAK4, GPAA1, ATP6V1F, EEF1A1, GBP4, GGA1, RPLP0, PSMC1, MAD2L2, NOP53, RPS2, TXNDC9, RPL4, TRIM69, ACTG1, SNRPG, EIF6, NDUFS7, EIF4B, TBCB, ALOX5AP, SLF1, CASP4, HLA-DQA1, LGALS3, KLRB1, RPS27, UBE2L3, TMEM179B, ATP8A1, FNBP1, RPL22, ANAPC11, PPWD1, IFI44, CYTH4, PSMD3, PRPF6, MAP2K3, DDA1, LDHB, SUMO3, RPL11, RPL3, PTGER4, PSMB1, PSMA5, HELZ2, GNG5, MRPS16, ITGB1BP1, ARPC5, RGS2, EEF1B2, CHMP2A, NDUFS3, ID2, UBE2D3, HERC1, NDFIP1, PRKACB, ARRB2, DENND2D, HLA-DPB1, SLC75A1, RPL37, CD27, ZYX, GNA15, CNTRL, CDK2AP2, IFNG, CCL4, ITFG1, LGALS9, SLC25A11, CHTF8, PFN1, ARFGAP3, TNFRSF1B, DNAJC17, VTI1B, LCP1, PGAM1, GGPS1, NUCKS1, ERG28, SPN, LEF1, CSNK1A1, ENO1, PSMB9, RPS28, CARD16, XRN1, DEF6, SRSF6, UQCRQ, CLEC2B, DCAF16, RPL24, JAKMIP1, RPL21, HLA-DQB1, PLEKHJ1, UBE2N, NUDT1, CD74, KCNA3, ADA, ITGA6, WAPL, SNX10, RUNX3, GZMA, TMEM50A, ENY2, PIK3IP1, RORA, NHERF1, GPR183, POMP, MIEN1, BECN1, SHARPIN, MAL, WDR1, HCST, SCP2, USP18, DDX60, RPL10A, CORO1A, COTL1, MRPL32, TAPBP, ROCK1, PTPN6, RPS25, ACTN1, LAP3, PDCD6, RALY, APIP, ATP5F1C, MYO1G, CLEC2D, CCL4L2, HLA-DRB5, TNFRSF18, TESC, GNLY, HLA-A, UBE2K, ATP5PF, C12orf75, PYCARD, RPS27A, KXD1, RPS8, EPRS1, LMNB1, DCTN3, YY1, FOXP1, ABI3, CMPK2, NMI, THADA, MRPL40, PDIA6, MRPL11, SRI, LAMTOR1, AGPAT2, HLA-B, BANF1, PFKFB3, DUSP23, RPL29, ADRM1, KLRG1, NRBF2, ANXA5, DCTN1, STARD3NL, KDM5A, TBCD, LASP1, IRF7, PYHIN1, TMEM140, LDHA, MRPL41, RGS19, EPSTI1, RPL35A, RBPJ, PPIB, RPL36, PRDX2, WDFY1, TMSB4X, IRF2, SELENOT, LAGE3, RPL8, CLIC3, UBXN4, JOSD2, PABPC1, ITGAE, PHLDA1, MANF, FABP5, CHCHD5, RAD23A, TUBGCP2, EIF4G2, ITM2C, VAMP8, BTG1, HM13, JMJD6, PPP1R18, NCOR2, SLC7A6, REEP5, AGTRAP, FKBP1A, PNKP, SASH3, MYD88, RACK1, MX1, MSN, CTSD, AHCTF1, LSM8, RPS3, FAAH2, SH2D2A, S100A6, EIF2AK2, DYNLRB1, GNPTAB, LPIN1, CTSW, RPS6, PHYKPL, SLC66A3, METTL8, HSPA1B, PLAAT4, OAS1, TBCA, ACTN4, DGUOK, EEF1D, RPL13, GADD45GIP1, H4C3, IFITM2, IFI27L2, GPR65, UBL5, TRIM22, RASSF5, ATP5F1D, PSMB8, LSM2, CMTM3, TRABD2A, GBP5, IDH2, ADGRE5, TLN1, TMOD3, MRPS12, RPL39, CD38, CALCOCO2, YIF1B, ORMDL2, NKG7, FTL, LYRM2, TAF9, LAMTOR5, RPL19, SRSF2, PARK7, PTMS, GNG2, GZMB, BAK1, CD8A, POLR3GL, FDX1, PRPSAP1, KLRD1, RPL30, CHST12, CLSTN1, RIC8A, SERPINB1, COX8A, RAC2, RPS18, PDCD1, SLMAP, ACTR3, RPS23, HSH2D, TYMP, RCAN3, PRKCH, OAS2, ZC3H12A, PSMD7, IFI35, ISCU, CD40LG, MOB1A, ZCRB1, CXCL13, NOP10, NUCB2, MYL6, NPM1, GABARAPL1, WDR83OS, SLC7A5, COX6B1, PTPN22, LYST, SEPTIN1, CCL5, PPP1R12A, NICOL1, CLTB, PCED1B, GZMM, CLTA, DENND1B, TAP1, MVP, SURF4, NDUFB4, ZEB2, SEPTIN7, CHD4, LCK, IFITM1, CIAO1, XCL2, PARP9, CD164, G6PD, RASAL3, LAG3, CD52, CFL1, TSPO, RABAC1, CMC2, SHFL, GLIPR2, SDF2L1, LY6E, TSHZ2, SAMD3, ZNF683, ZFP36, IL2RG, ITPR2, RPS17, MPHOSPH10, RNF181, GLRX, PTPRCAP, ZBP1, RPL18, RBCK1, TMUB1, HOPX, CD3D, DBI, LYPLA1, PTTG1, AP2S1, BACH1, RPL14, UBE2I, PIM3, IL2RB, CAPN2, STOM, ACP5, COX5A, TXN, CLIC1, HLA-DRA, MRPL13, CRELD2, INSIG1, CD8B, VPS28, DENR, CD99, NT5C3A, DENND6A, RPL32, MT1E, DUSP4, HERPUD1, CALM3, CD2, TSPYL2, ARHGAP9, RRP1B, SAMD9, MT2A, UBE2L6, YIF1A, HACD4, GYG1, SPATS2L, LPXN, GCHFR, CCR7, RPL41, MYO1F, XCL1, MATK, ARPC5L, SH3BP1, TBC1D10C, SLA2, CD82, TXNIP, PTPN7, UBE2E3, HSF1, RPS14, CD63, PAFAH1B3, TOR1A, FOXN2, RHOF, OTUB1, RPS21, NAMPT, JPT1, GTF3C6, CARHSP1, PMAIP1, CD28, ARPC3, VMA21, RPL9, MRPS6, ZNHIT1, FUT8, CDIP1, SAMD9L, CBLB, APOBEC3G, HNRNPC, PSME2, CCL3, RPL10, TPGS1, RSAD2, IFIT3, CAP1, SC5D, ATP5MK, DCUN1D5, CLPP, WARS1, GZMH, IL7R, POLR2L, PRF1, TRAFD1, LCP2, LRRC41, ARHGDIA, UBA52, EEF2, CAPZB, CXCR6, HBS1L, BHLHE40, SUB1, RPS13, SKAP1, SRRT, RPL7, PTPN4, PSMC2, SHISA5, ATP5F1E, TMEM256, FLNA, ARHGAP18, CST7, UTRN, LCMT1, RAB27A, ST13, PHF5A, GZMK, SARAF, PARP10, CKLF, ZDHHC24, RPL12, SP140, CRLF3, COX17, PTBP3, APOBEC3H, BST2, CASP1, COX7B, IL6R, HLA-C, HAVCR2, PIK3R1, AKIRIN2, BAG6, CD3G, YWHAH, CHCHD2, CC2D1A, CCDC69, SUMO2, ZNF706, UCP2, MDH2, EEF1G, PPP1CA, RAB1B, FYN, SP100, RPS4X, ITGB7, SEC63, TMUB2, CD69, PLAAT3, COA3, APLP2, IFITM3, DAXX, CALR, ANXA2, TPM3, IL16, NDUFS6, EVL, BTG3, RPL18A, CSK, LSP1, SELENOM, IQGAP1, ZAP70, BET1L, IFI27, LMNA, THEMIS, SURF1, DRAP1, TXN2, FTH1, CKS2, C1D, LTB, SRSF9, PSMA4, RNF167, IFIT1, CYSLTR1, TIMM17B, MYL12A, S100A4, NACA, ELOVL1, EIF1, NR4A2, AOAH, TPST2, TOX, DNAJC1, RAB14, SYNGR2, ISG20, RHOA, VDAC3, SLC25A5, RBMS1, HLA-DMA, CTSC, CPNE7, IFI16, MTDH, EWSR1, MFSD11, NUDT4, FIBP, CTSA, EIF4EBP1, BCL2, EID1, TWF2, HERC5, TPT1, CAPG, MRPS18C, IFT25, CBX3, CRTAM, TMC6, HLA-DPA1, MAP3K8, SIRPG, ARPC2, IFI6, PSTPIP1, IKZF3, CCDC124, GNB2, RPS9, SIT1, ANP32E, NT5DC1, RPS15A, COMT
